Paper: PMC11200965
Gene lists read by software from the paper's tables and supplementary files (Rummagene). Names were converted to human gene symbols, whatever the organism studied; row order is not kept.

Column: antioxidants-13-00682.nxml-Table_1-Gene
Genes (19): BCL2L1 CASP3 CAT CMKLR1 FOS GPX1 GPX4 IL6 KEAP1 LIF MAP3K5 MPI PIK3AP1 PMM2 SLC2A2 SLC5A1 SOCS3 SOD1 SOD2
